Paper: PMC10817144
Source: Rummagene, which extracts columns of genes from supplementary tables. Genes are given as human symbols even where the study used another organism, and not in the table's order.

Column: pone.0297062.s008.pdf-43-DP1
Genes (5): C2 BAG6 MSH5 C6orf47 PRB3
